Gene lists read by software from the paper's tables and supplementary files (Rummagene). Names were converted to human gene symbols, whatever the organism studied; row order is not kept.

Genes (7): TLR10, TLR3, TLR4, TLR5, TLR7, TLR8, TLR9
Column: pharmaceutics-11-00441.nxml--Receptor
Caption: been identified. They are present on different immune cells and recognize their respective ligands (**Table 1**)  Expression, localization, and ligands of Toll-like receptors (TLRs)TLR1/2/6TLR3TLR4TLR5TLR7TLR8TLR9TLR10

Paper: PMC6781272
